Paper: PMC11126580 (part 2 of 4)
Source: Rummagene, which extracts columns of genes from supplementary tables. Genes are given as human symbols even where the study used another organism, and not in the table's order.

Column: 41467_2024_48724_MOESM7_ESM.xlsx-SIN3B_p_0_05-symbol
Genes (2072): AAAS, AACS, AASDHPPT, AASS, ABCA12, ABCA7, ABCC2, ABCC3, ABCD1, ABCE1, ABCG2, ABHD17C, ABLIM3, ABT1, ABTB3, ACACA, ACADVL, ACAT1, ACAT2, ACER2, ACO2, ACOX1, ACSF2, ACSF3, ACSL4, ACSL5, ACTB, ACTG1, ACTN4, ADAM11, ADAM15, ADAM19, ADCY1, ADCY3, ADCY9, ADGRA3, ADGRE2, ADGRF1, ADGRG1, ADGRG6, ADIPOR1, ADNP, ADPRS, ADSS2, AGBL5, AGFG1, AGFG2, AGO1, AGO2, AGPAT3, AGPAT4, AGRN, AGTPBP1, AHNAK, AJUBA, AK3, AKAP12, AKAP3, AKAP8, AKR1B10, ALDH18A1, ALDH1A3, ALDH1L1, ALDH3A2, ALDH3B1, ALDH4A1, ALDH7A1, ALDOA, ALDOC, ALK, ALKBH3, ALOXE3, AMD1, AMDHD2, AMOT, AMOTL1, AMOTL2, ANAPC13, ANAPC2, ANGPTL4, ANK1, ANKRD11, ANKRD24, ANKRD27, ANKRD29, ANKRD33B, ANKRD52, ANKS1A, ANKZF1, ANO1, ANO9, ANP32E, ANXA10, ANXA5, AOPEP, AP1M1, AP1S1, AP2A2, AP3M2, AP3S1, AP5Z1, APEX1, APEX2, APH1A, APLP1, APLP2, ARB2A, ARC, AREG, AREL1, ARF3, ARF6, ARFGAP1, ARFGAP2, ARFGEF2, ARFGEF3, ARFRP1, ARHGAP18, ARHGAP26, ARHGAP42, ARHGAP5, ARHGEF19, ARHGEF2, ARHGEF4, ARID5B, ARK2C, ARL4C, ARL4D, ARL8B, ARLN, ARMH1, ARNT2, ARRDC4, ASB6, ASMTL, ASPH, ASPSCR1, ASTN2, ATF5, ATF6, ATF7IP2, ATG12, ATG13, ATG14, ATG16L2, ATG4D, ATG7, ATIC, ATL3, ATOSB, ATOX1, ATP11A, ATP11C, ATP13A1, ATP13A3, ATP1A3, ATP1B1, ATP1B3, ATP2B1, ATP2B4, ATP6V0A2, ATP6V0D1, ATP6V1C1, ATP6V1D, ATP6V1E1, ATP6V1G1, ATP9A, ATXN1, ATXN1L, ATXN7L1, AURKAIP1, AVPI1, AXL, B3GALT5, B3GNT2, B4GALT1, B4GALT7, BAIAP2L1, BANK1, BAP1, BAX, BAZ1A, BBS2, BBS4, BCAM, BCAR3, BCAS3, BCKDK, BCL11A, BCL9L, BDNF, BECN1, BHLHE40, BICDL2, BLOC1S1, BLOC1S4, BLOC1S6, BMP1, BMP4, BNIP3, BNIP3L, BOD1L1, BORCS8, BRI3, BRI3BP, BRPF1, BRSK1, BSDC1, BTD, BTG1, C12orf75, C14orf132, C18orf21, C19orf53, C1orf116, C2CD3, C5orf24, C6orf141, C8orf33, CACHD1, CACNA1A, CACNB3, CALCOCO1, CALHM2, CALM1, CALU, CAMK2D, CAMLG, CAND1, CANT1, CANX, CAPN6, CARMIL2, CASK, CASP10, CASP2, CASP4, CAV1, CAV2, CBFB, CBL, CBX3, CBX5, CBX6, CCDC138, CCDC14, CCDC149, CCDC187, CCDC50, CCDC51, CCDC59, CCDC97, CCDC9B, CCN1, CCNB1IP1, CCND1, CCND3, CCNG1, CCNG2, CD164, CD24, CD2AP, CD320, CD33, CD44, CD47, CD55, CD59, CD83, CD9, CD99, CDC23, CDC37, CDC42EP4, CDHR3, CDIN1, CDK11B, CDK5R1, CDK5RAP3, CDK6, CDKAL1, CDKN2A, CDKN2B, CDR2, CDS1, CDV3, CEACAM1, CEBPG, CEBPZ, CEMIP, CEMIP2, CENPF, CEP170, CEP170B, CEP78, CERS2, CES3, CFAP74, CGGBP1, CGN, CHCHD2, CHD1L, CHD3, CHD7, CHD9, CHML, CHMP2B, CHMP5, CHRNB1, CHST2, CHST6, CIAO3, CIC, CILP2, CKAP2, CKAP4, CKAP5, CKM, CLCN4, CLCN7, CLDN4, CLDN7, CLDND1, CLIC4, CLIP1, CLIP2, CLIP4, CLPP, CLTC, CMTR1, CMYA5, CNKSR1, CNNM2, CNTD1, CNTN1, CNTNAP3, COASY, COG1, COG4, COIL, COL6A1, COL9A3, COMMD2, COMMD4, COMMD9, COPS7B, COQ4, COQ8A, CORO1B, CORO2B, COTL1, COXFA4, CPEB2, CPEB4, CPLX1, CPM, CPNE3, CPOX, CPS1, CPSF1, CPSF7, CPT1A, CRABP2, CRADD, CRAMP1, CREB3L2, CREBBP, CREBL2, CRIM1, CRLF1, CRY2, CRYBG1, CSE1L, CSGALNACT2, CSNK1G3, CSPG4, CSRP2, CSTA, CTNNB1, CTNND1, CTSA, CTSB, CTSC, CTSD, CTTN, CTTNBP2, CTXN1, CUEDC1, CUL4B, CUL9, CWF19L1, CXCL8, CXXC1, CYB5B, CYCS, CYFIP1, CYP11B1, CYP24A1, CYP27B1, CYP2S1, CYP4F11, CYP4F3, CYRIA, CYRIB, CYSRT1, DAPK1, DARS1, DBF4, DBP, DBT, DCAF13, DCAF7, DCBLD1, DCLK1, DCST2, DCUN1D3, DDA1, DDAH1, DDB2, DDIT4, DDIT4L, DDN, DDT, DDTL, DDX10, DDX18, DDX28, DDX3X, DDX41, DDX46, DDX49, DDX50, DDX56, DEF8, DEGS1, DENND2D, DENND5B, DEPDC1, DEPP1, DESI2, DGAT1, DGKA, DGKH, DGLUCY, DHCR24, DHCR7, DHDDS, DHRS1, DHRS3, DHX16, DHX30, DHX38, DIAPH2, DIP2A, DKK1, DLG4, DMWD, DNAH14, DNAI3, DNAJB12, DNAJB6, DNAJC10, DNAJC13, DNAJC3, DNAJC8, DNER, DNMT3A, DNMT3B, DNTTIP2, DOCK3, DOCK8, DOK3, DPP8, DPP9, DPY19L3, DPYSL2, DPYSL3, DRAXIN, DSC3, DSP, DTX2, DTX3L, DUS1L, DUSP10, DUSP4, DUSP6, DVL2, DVL3, DYNLL1, DYNLL2, DYRK2, DZANK1, E2F4, EBI3, ECT2, EDC4, EEIG1, EFHD2, EFTUD2, EGLN3, EGR1, EGR3, EHD1, EHD2, EHD4, EHF, EID1, EID2B, EIF1AD, EIF2AK2, EIF2B1, EIF2D, EIF3E, EIF3F, EIF3G, EIF3K, EIF4A2, EIF4A3, EIF4E, EIF4E3, EIF6, ELAPOR1, ELF3, ELFN2, ELOB, ELOVL5, ELP5, EMB, EMC1, EMC3, EMC4, EME2, EMILIN2, EML4, EMP1, EMP3, ENAH, ENO2, ENPEP, ENTPD7, EP400, EPB41L1, EPB41L2, EPB41L5, EPG5, EPHA4, EPHB2, EPHB3, EPHB4, EPRS1, EPS8, EPS8L2, ERAL1, ERAP1, EREG, ERO1A, ERRFI1, ERV3-1, ERVMER34-1, ESCO1, ESD, ETFA, ETS2, ETV1, EVA1C, EXOC7, EXT1, EXTL2, EZR, F2R, F2RL1, F3, F5, FA2H, FADS1, FAHD1, FAHD2A, FAM110C, FAM111A, FAM120AOS, FAM135A, FAM162A, FAM169A, FAM20B, FAM241A, FAM32A, FARSB, FASN, FASTK, FASTKD2, FASTKD3, FAT2, FBXL18, FBXL20, FBXO32, FBXO44, FBXW2, FBXW9, FCF1, FDFT1, FECH, FEM1A, FEM1C, FERMT1, FGD6, FGFR2, FGFR3, FGFR4, FGFRL1, FHAD1, FHL1, FHL2, FKBP5, FLNB, FLVCR1, FLYWCH1, FN1, FN3KRP, FNBP1, FOS, FOSB, FOXA1, FOXC1, FOXK1, FOXN2, FOXO1, FOXO6, FRMD8, FRRS1, FSD1, FSTL3, FTO, FUCA1, FXR1, FXYD3, FYN, FYTTD1, FZD3, G2E3, G3BP1, G3BP2, G6PD, GABARAPL1, GABRD, GABRE, GADD45B, GAL, GALNT10, GALNT13, GAN, GANC, GAPDH, GAREM1, GARIN5A, GARNL3, GAS7, GATB, GATC, GBA1, GCA, GCLC, GCN1, GDA, GDF15, GDI1, GDI2, GDPD5, GET3, GFPT1, GFPT2, GFY, GGT5, GID4, GIGYF1, GJB2, GLIS3, GLMP, GLO1, GLS, GLUD1, GLUL, GM2A, GMPS, GNA13, GNAI2, GNAL, GNAQ, GNAS, GNAZ, GNL3, GNPTG, GNS, GOLGA3, GOLGA8B, GOLGB1, GOLM1, GOSR1, GOT2, GPAA1, GPALPP1, GPATCH3, GPC4, GPI, GPN1, GPN2, GPR107, GPR173, GPR3, GPR63, GPRC5B, GPX8, GRAMD1B, GRAMD4, GRHL2, GRHL3, GRIN2C, GRIPAP1, GRN, GRPEL1, GRSF1, GSDMB, GTF2F1, GTF2F2, GTF2H3, GTF3A, GTF3C2, GTF3C5, GUCD1, GYG1, H1-10, H1-2, H2AZ1, H2AZ2, H2BC11, HACD3, HADH, HAS3, HBA1, HBA2, HBB, HBE1, HCFC1, HDAC4, HDAC7, HELLS, HEMK1, HEXA, HGS, HIF1AN, HINFP, HINT1, HIVEP3, HK1, HK2, HKDC1, HLTF, HMCN2, HMGA1, HMGA2, HMGXB4, HNRNPA1L3, HOGA1, HOXA3, HOXA9, HOXB3, HOXB4, HOXB5, HOXB6, HOXB7, HOXC13, HPCAL4, HPRT1, HPS6, HR, HRNR, HS3ST1, HSBP1, HSD17B10, HSD17B11, HSD17B12, HSP90AA1, HSP90AB1, HSP90B1, HSPA12A, HSPA13, HSPA5, HSPA8, HSPD1, HSPG2, HTT, HYCC2, IDH3B, IFFO2, IFI6, IFIT1, IFIT2, IFIT3, IFT54, IGBP1, IGF2, IGF2BP3, IGF2R, IGFBP2, IGFBP3, IGFBP6, IK, IKZF2, IL15, IL18, IL1RAP, IL27RA, IL7, IMMT, IMP4, IMPA1, IMPDH2, INAVA, INPP4A, INPP4B, INPP5F, INTS1, INTS11, INTS13, INTS6L, IPMK, IPO11, IPO5, IRF2BPL, IRS2, ISCU, ITCH, ITGA2, ITGB1, ITGB4, ITGB5, ITGB8, ITM2B, ITM2C, ITPR3, ITPRID2, ITPRIPL1, ITPRIPL2, IVNS1ABP, JARID2, JPH1, JRK, JUNB, KAT7, KAZN, KCMF1, KCNC4, KCNH3, KCNK1, KCNQ2, KCTD10, KCTD12, KCTD4, KCTD5, KDELR2, KDELR3, KDM1A, KDM3A, KDM5A, KIAA0040, KIAA1217, KIAA1614, KIAA2013, KIF26A, KIF3C, KIF5A, KIFBP, KIFC3, KITLG, KLC2, KLF10, KLF12, KLF5, KLF6, KLF9, KLHDC4, KLHL13, KLHL23, KLHL7, KLK6, KLRC4, KNOP1, KPNA2, KPNA3, KPNA6, KPNB1, KRR1, KRT80, KRT81, KSR2, KTN1, KXD1, L1CAM, LAD1, LAMA3, LAMA4, LAMA5, LAMB1, LAMB2, LAMB3, LAMC1, LAMP1, LAMP3, LANCL1, LANCL2, LAPTM4B, LASP1, LBR, LCE1C, LCE1E, LCMT2, LDHA, LDHB, LDLRAD3, LEPROT, LFNG, LGALS1, LGALS3, LGALS7, LGALSL, LGR4, LIMK2, LIN52, LINGO1, LIPG, LMAN1, LMO4, LNPK, LONP1, LONRF2, LOXL2, LOXL4, LPAR3, LPCAT4, LPIN3, LPP, LRIG3, LRP12, LRP6, LRP8, LRRC14, LRRC46, LRRC47, LRRC57, LRRC8C, LRRFIP1, LTB4R, LTBP1, LTBP2, LUC7L3, LUZP1, LYN, LYPD6, LYPD6B, M6PR, MACC1, MACF1, MACO1, MADD, MAGEA3, MAGOH, MAGOHB, MAL2, MALL, MAMDC2, MAML2, MAML3, MAMLD1, MAN1A1, MAN2A1, MAN2B1, MANF, MAOB, MAP1B, MAP1LC3B, MAP1LC3B2, MAP2, MAP2K5, MAP3K10, MAP3K11, MAP3K14, MAP3K20, MAP3K5, MAPDA, MAPK13, MAPK6, MAPKAPK5, MAPRE1, MARCKSL1, MARVELD1, MAT1A, MAT2A, MAT2B, MBNL1, MBNL2, MBNL3, MCF2L, MCFD2, MCM3, MCM4, MCMBP, MCOLN1, MDGA1, MDK, MDM2, MDM4, ME2, MED15, MED20, MED24, MED25, MED6, MEF2C, MEF2D, MEGF8, MEIS2, MERTK, METTL22, METTL3, MEX3A, MEX3C, MFAP2, MFN1, MFN2, MFSD2A, MFSD6, MGA, MGAT5, MGST1, MICALL1, MID1, MID1IP1, MIDEAS, MIDN, MINK1, MIOS, MIS12, MISP, MKX, MLLT3, MMP14, MOB3B, MOCS3, MORC4, MORN1, MPP7, MPRIP, MRC2, MRPL10, MRPL11, MRPL38, MRPL39, MRPL50, MRPL51, MRPL55, MRPL9, MRPS18A, MRPS23, MRPS34, MRPS6, MSANTD4, MSH6, MSI1, MSI2, MSLN, MSRB3, MSX1, MSX2, MT-ND3, MT-ND5, MTAP, MTERF3, MTG2, MTHFD2, MTMR2, MTNAP1, MTOR, MTRR, MTUS1, MUC2, MUL1, MXD1, MXRA7, MYCBP, MYEOV, MYH15, MYO10, MYO18A, MYO1B, MYPOP, MYRF, N4BP2, NAA15, NAB1, NABP2, NAGPA, NAP1L1, NATD1, NAV1, NAV3, NBR1, NCAPD3, NCBP1, NCDN, NCSTN, NDRG1, NDUFA10, NDUFV1, NEBL, NECAP2, NECTIN1, NECTIN3, NECTIN4, NEDD1, NEK6, NELFE, NEMP2, NET1, NEURL4, NF2, NFIB, NFKBIA, NFXL1, NGDN, NGFR, NHS, NIBAN2, NIPAL3, NIPSNAP3A, NIT2, NKAIN1, NKIRAS2, NKX1-2, NLE1, NLGN2, NLRX1, NMD3, NME4, NMT2, NOC2L, NOC3L, NOL8, NOL9, NOVA2, NPC2, NPIPB5, NPLOC4, NPM1, NPM2, NPW, NQO1, NR1D1, NR1D2, NR1H2, NR2F2, NR5A2, NR6A1, NRBP1, NREP, NRIP1, NRP2, NT5DC2, NTAQ1, NTN1, NUAK2, NUBP2, NUCB1, NUCB2, NUCKS1, NUDCD1, NUMA1, NUP155, NUP210, NUP214, NUP58, NUPR1, NXPE3, NYAP1, OAS3, OAT, OCEL1, ODAD2, OGT, OLFM2, ONECUT2, ONECUT3, OPHN1, OR10H1, OR51B4, OR51B5, OR51I2, OR51M1, OR52D1, ORMDL3, OSBPL1A, OSBPL6, OSBPL7, OSGIN1, OSTC, OTUD6B, OXCT1, OXSR1, P2RY6, P3H1, P4HA1, PABPC1, PABPC3, PACS1, PAG1, PAICS, PALB2, PALMD, PALS1, PAM, PARG, PARM1, PARP1, PARP12, PARP14, PARP8, PARP9, PBX1, PBXIP1, PCDH7, PCDHGA10, PCM1, PCNA, PCSK7, PCYT2, PDE2A, PDE3A, PDE3B, PDE4B, PDE4D, PDE9A, PDGFA, PDGFC, PDIA3, PDIA4, PDIA6, PDK1, PDK3, PDLIM5, PDZD8, PEBP1, PEDS1, PEF1, PEPD, PER1, PFDN1, PFDN5, PFKFB2, PGF, PGK1, PGM1, PGM3, PGRMC1, PGS1, PHAF1, PHAX, PHF10, PHF5A, PHF6, PHLDA1, PHLDB2, PHLPP2, PHTF2, PI4K2A, PIAS2, PIDD1, PIGL, PIK3C3, PIK3R1, PIK3R3, PIK3R4, PIM1, PIP4K2C, PITPNC1, PJA2, PKD1L2, PKIB, PKN2, PLAGL1, PLAT, PLAUR, PLB1, PLCB4, PLCL2, PLD1, PLEKHA4, PLEKHG1, PLEKHG2, PLEKHG4, PLK2, PLOD2, PLP2, PLPPR2, PLS3, PLSCR1, PLSCR4, PLXNA1, PLXNA2, PLXNB1, PLXNB3, PML, PMS1, PNPLA2, PNPO, POFUT4, POLDIP2, POLL, POLR1B, POLR1E, POLR2B, POLR2J, POLR3A, POLR3F, POLR3G, POM121, POP1, POP4, POTEE, PPA1, PPARA, PPARG, PPAT, PPIB, PPIE, PPIF, PPIP5K2, PPL, PPME1, PPP1R15A, PPP1R1C, PPP1R37, PPP1R3B, PPP2R2A, PPP2R3A, PPP2R5B, PPP3CA, PPP4C, PPRC1, PPT1, PRDM1, PRDX2, PRDX5, PRELID3B, PREPL, PRF1, PRKAA2, PRKAB1, PRKACB, PRKAG2, PRKCA, PRKCI, PRKCZ, PROM1, PROSER2, PRPF6, PRR36, PRRC1, PRRG2, PRSS22, PRSS23, PRSS3, PRSS8, PSAT1, PSMB4, PSMB7, PSMD13, PSME3, PSME4, PSMG1, PTAR1, PTDSS1, PTGS2, PTK2, PTK7, PTMA, PTP4A1, PTPA, PTPN1, PTPN12, PTPN13, PTPN14, PTPRF, PTPRG, PTPRM, PTPRS, PUM3, PWWP3B, PXDN, PXN, PYGB, QRICH1, R3HDM1, RAB17, RAB3A, RAB3B, RAB3D, RAB40C, RAB5B, RAB6A, RABAC1, RABEP1, RABGGTB, RAC3, RAD21, RAD23B, RAD54L, RAE1, RALGAPA2, RAN, RANBP9, RAP2A, RAP2B, RARG, RARS1, RASAL2, RASD2, RASSF2, RBBP5, RBM19, RBM22, RBM33, RBM42, RBM43, RBM48, RBMS2, RBMXL1, RBP1, RBPMS2, RCE1, RCN2, RDH10, RDH11, RECQL5, REEP3, REPIN1, RET, RETREG2, REXO1, RFC3, RFK, RFLNB, RFX2, RFX7, RGL3, RGS12, RGS2, RHOA, RHOBTB3, RHOD, RIF1, RIMKLA, RINL, RIOX2, RIPK2, RIPOR3, RND3, RNF123, RNF125, RNF13, RNF141, RNF152, RNF167, RNF185, RNF2, RNF213, RNF26, RNF43, RNF44, ROR1, RORC, RPE65, RPGRIP1L, RPL12, RPL13A, RPN2, RPRD1A, RPRD1B, RPS24, RPS29, RPS6KA1, RPS6KB2, RPSA, RPSA2, RPTOR, RRAS, RRM1, RRP15, RRP36, RSBN1L, RTF2, RTL9, RTTN, RUNX1, RUVBL2, RYK, S100A10, S100A11, S100A14, S100A4, S100A5, SACK1F, SACS, SAMD4A, SAMD5, SAP30BP, SAPCD2, SAR1B, SART3, SAT1, SATB1, SCAMP1, SCARB1, SCARB2, SCD, SCN3B, SCNM1, SCNN1A, SCRN1, SCYL2, SDC4, SDCBP, SDCBP2, SDHC, SDSL, SEC13, SEC23A, SEC23B, SEC24D, SEMA3A, SEMA3B, SEMA3C, SEMA6A, SENP2, SENP5, SERBP1, SERINC2, SERINC3, SERINC5, SERP1, SERPINB5, SERPINE1, SERPINE2, SERPINH1, SERTAD2, SESN3, SESTD1, SETD7, SF3A1, SF3A3, SF3B2, SFSWAP, SFT2D2, SFXN1, SGCB, SH2B1, SH2B3, SH3BGRL2, SH3BP4, SH3BP5L, SH3PXD2B, SHC1, SHMT2, SHTN1, SIAE, SIAH2, SIDT2, SIN3B, SIPA1L1, SIPA1L2, SIPA1L3, SIRT2, SIRT3, SIRT7, SKAP1, SKAP2, SLC12A6, SLC12A9, SLC16A1, SLC16A7, SLC16A9, SLC17A9, SLC1A1, SLC1A3, SLC1A5, SLC20A1, SLC24A1, SLC25A12, SLC25A16, SLC25A20, SLC25A32, SLC25A36, SLC25A37, SLC26A2, SLC2A1, SLC2A12, SLC2A13, SLC35A3, SLC35B1, SLC35E1, SLC35E4, SLC35F2, SLC35F6, SLC36A1, SLC36A4, SLC37A1, SLC37A2, SLC38A1, SLC38A2, SLC38A5, SLC38A7, SLC39A10, SLC39A6, SLC45A1, SLC46A1, SLC48A1, SLC4A11, SLC4A1AP, SLC4A7, SLC52A2, SLC5A3, SLC61A1, SLC6A9, SLC7A1, SLC7A11, SLC7A5, SLC9A2, SLCO3A1, SMAD2, SMAD3, SMARCA2, SMARCAL1, SMARCC1, SMC5, SMCR8, SMG6, SMG8, SMIM30, SMIM5, SMPD4, SMS, SMTN, SMU1, SMURF2, SNAP47, SNCG, SNF8, SNRNP200, SNRNP48, SNRNP70, SNRPC, SNTB1, SNX1, SNX10, SNX3, SOBP, SOCS2, SOCS4, SOCS6, SORCS2, SORL1, SOWAHC, SOX4, SOX8, SP1, SP100, SPARC, SPATA13, SPATS2, SPATS2L, SPCS3, SPDYE1, SPEF2, SPEG, SPG21, SPG7, SPOCD1, SPOCK3, SPRY4, SPTLC1, SPTLC2, SPTSSB, SQLE, SREBF1, SRF, SRI, SRM, SRPK1, SRSF10, SSR2, SSR3, SSTR2, SSU72, ST3GAL1, ST6GAL1, ST6GALNAC4, ST6GALNAC5, STAM, STAMBP, STAT2, STAT3, STC2, STIM2, STING1, STK10, STK17A, STK38L, STK39, STMN1, STOM, STT3A, STT3B, STX16, STX2, STX3, STXBP4, STXBP6, STYXL1, SUB1, SULT1A1, SUMF1, SUPT4H1, SUPT7L, SUPV3L1, SURF4, SUSD2, SYBU, SYNE2, SYNE3, SYNPO, SYPL1, SYPL2, SYT1, SYT7, SYTL2, TACC1, TACO1, TAF10, TAF11, TAF1D, TANGO2, TANK, TAPT1, TARBP1, TARDBP, TARS1, TASOR2, TBC1D10A, TBC1D16, TBC1D17, TBC1D19, TBC1D2, TBC1D22B, TBC1D32, TBC1D5, TBCEL, TBCK, TBL3, TBX18, TBX3, TCF3, TCF7, TCF7L1, TCOF1, TCP1, TEAD1, TEF, TENM3, TERF2, TES, TEX19, TFAP2A, TFDP2, TFRC, TGFB1, TGFB1I1, TGFBR2, TGFBR3, TGM2, THAP12, THBS1, THRB, TIAM1, TIMP1, TJAP1, TK2, TKT, TLR3, TMA16, TMED10, TMED7, TMEM106C, TMEM123, TMEM131L, TMEM132B, TMEM158, TMEM184C, TMEM200A, TMEM200B, TMEM203, TMEM222, TMEM245, TMEM248, TMEM33, TMEM38B, TMEM41A, TMEM45A, TMEM52, TMEM59L, TMEM64, TMEM65, TMEM81, TMEM97, TMOD3, TMSB10, TMT1A, TMTC1, TMTC3, TMX1, TMX4, TNFAIP1, TNFAIP2, TNFRSF10C, TNFSF4, TNFSF9, TNIK, TNKS, TNNT1, TNS2, TNS3, TNS4, TOM1L2, TOMM20, TOMM22, TOX4, TP53I11, TP53INP1, TPD52, TPD52L2, TPM1, TPM4, TPP1, TPRG1L, TPRN, TRAF3, TRAF5, TRAK1, TRAM2, TRERF1, TRIB2, TRIM24, TRIM29, TRIM3, TRIM36, TRIM38, TRIM44, TRIM5, TRIM56, TRIML2, TRIR, TRMT1, TRMT2A, TRMT44, TRMT61B, TRNP1, TRRAP, TRUB2, TSC2, TSC22D4, TSG101, TSLIG3A, TSN, TSPAN1, TSPAN13, TSPAN14, TSPAN18, TSPAN3, TSPAN6, TTC31, TTC7A, TTL, TTLL3, TTLL5, TUBA1A, TUBA1C, TUBB4A, TUBB6, TUBGCP2, TUBGCP6, TUFM, TUSC2, TXNDC17, UACA, UBA6, UBALD2, UBAP2L, UBE2C, UBE2D1, UBE2D2, UBE2E1, UBE2G1, UBE2H, UBE2J1, UBE3B, UBR1, UBR5, UBXN1, UBXN11, UBXN4, UCP2, UGDH, UGGT1, UGGT2, UGP2, UGT8, UHMK1, ULK1, ULK2, UMPS, UNC13A, UNK, UQCC4, URB1, URI1, USO1, USP10, USP11, USP19, USP40, USP46, USP49, UST, UTP23, UTP4, VAC14, VAMP3, VAMP8, VARS1, VCAN, VCF1, VCL, VEGFA, VEZF1, VIRMA, VKORC1L1, VMA12, VMP1, VPS11, VPS13B, VPS25, VPS33A, VPS33B, VPS4B, VPS50, VSIR, VSNL1, VTA1, VTI1A, WARS1, WASHC2A, WASHC2C, WASHC5, WBP2, WDCP, WDR11, WDR24, WDR3, WDR37, WDR45, WDR91, WDTC1, WLS, WNK4, WNT7A, WNT7B, WRAP53, WSB1, WWC1, WWC3, WWTR1, XAB2, XBP1, XPNPEP3, XPR1, XYLT1, YBX1, YEATS2, YIPF4, YIPF6, YLPM1, YPEL5, YWHAQ, YY1AP1, ZBED2, ZBED5, ZBTB18, ZBTB20, ZBTB21, ZBTB25, ZBTB33, ZBTB38, ZBTB5, ZBTB7B, ZC3H12C, ZC3H3, ZC3HAV1, ZC3HC1, ZCCHC4, ZDHHC13, ZDHHC14, ZDHHC16, ZDHHC3, ZER1, ZFAND1, ZFHX2, ZFP14, ZFYVE1, ZFYVE26, ZIC2, ZMAT2, ZMIZ1, ZNF117, ZNF121, ZNF124, ZNF146, ZNF169, ZNF197, ZNF254, ZNF26, ZNF280C, ZNF282, ZNF304, ZNF33B, ZNF385A, ZNF385B, ZNF397, ZNF408, ZNF416, ZNF423, ZNF431, ZNF451, ZNF468, ZNF469, ZNF503, ZNF516, ZNF518B, ZNF525, ZNF532, ZNF562, ZNF577, ZNF581, ZNF586, ZNF587, ZNF608, ZNF646, ZNF704, ZNF711, ZNF714, ZNF804A, ZNF830, ZNF92, ZNRD2, ZSCAN25, ZSCAN31, ZSWIM8

Column: 41467_2024_48724_MOESM7_ESM.xlsx-SIN3A_p_0_05-ensembl_no_ver
Genes (1328): AADAT, AAGAB, AAMP, ABCA12, ABCA7, ABCB8, ABCC2, ABCF3, ABCG4, ABHD14B, ABHD17A, ABHD2, ABTB1, ABTB3, ACADSB, ACAP3, ACAT2, ACBD4, ACD, ACOT11, ACOT7, ACP7, ACRBP, ACSL5, ACTA2, ACTG1, ADAM12, ADAM19, ADAMTS2, ADAT2, ADCY1, ADCY9, ADGRE5, ADGRF1, ADISSP, ADM, AFMID, AGPAT5, AHCYL2, AHNAK2, AK8, AK9, AKAP19, AKR1A1, AKTIP, ALCAM, ALDH16A1, ALDH2, ALDH5A1, ALDH6A1, ALKBH7, ALMS1, ALOX12B, ALOX5, ALOXE3, ANAPC15, ANAPC16, ANK1, ANK3, ANKLE1, ANKRA2, ANKRD10, ANKRD29, ANKRD42, ANKRD54, ANO1, ANO10, ANO9, ANXA3, ANXA4, AP2A1, AP5Z1, APOBEC3F, AQP3, ARAP1, ARF5, ARFRP1, ARHGAP19, ARHGAP39, ARHGEF40, ARID3A, ARL6IP1, ARMC9, ARRDC3, ARSD, ASB8, ASIC1, ATF7IP, ATG16L2, ATG2A, ATG3, ATOSB, ATP13A2, ATP1B1, ATP6V0D1, ATP6V1A, ATP6V1D, ATP7B, ATXN1L, ATXN3, B3GNT3, B3GNT5, BACH1, BBOF1, BBS12, BCAT2, BCL9, BCOR, BFSP1, BICDL1, BICRA, BIN1, BIN3, BIRC3, BLID, BLNK, BLTP3B, BLVRB, BMF, BMP1, BMP7, BNIP3L, BOLA2B, BRMS1, BRSK1, BTBD19, BTNL9, BTRC, C11orf24, C11orf68, C1QTNF6, C1RL, C1orf116, C22orf23, C2CD3, C5AR1, C5orf24, CA12, CACNA1A, CAD, CADPS2, CALCOCO2, CALHM2, CAPN5, CARD19, CASP4, CASP9, CASTOR2, CASZ1, CATSPERQ, CAV1, CBLB, CBS, CBX2, CBX4, CBX5, CC2D1B, CCAR1, CCDC112, CCDC120, CCDC126, CCDC157, CCDC191, CCDC40, CCDC9B, CCND3, CCNJ, CCNJL, CCNT1, CCSER1, CD109, CD164L2, CD24, CD58, CDC14A, CDC34, CDC42, CDH22, CDK5, CDKL5, CDKN3, CDS2, CEACAM1, CEACAM19, CELSR1, CEMIP, CENPX, CEP104, CEP112, CEP126, CEP131, CEP152, CEP19, CEP250, CEP76, CERCAM, CES2, CETN2, CFAP157, CFAP263, CFAP36, CFAP69, CFAP74, CFAP77, CFLAR, CGREF1, CHDH, CHML, CHMP4B, CHPF, CHRM4, CHST6, CIB1, CKMT1B, CLCA2, CLEC16A, CLGN, CLIC1, CLPTM1, CLTB, CMBL, CMC2, CMTM3, CNFN, CNIH3, CNKSR3, CNN2, CNNM4, CNOT12, CNP, CNTNAP3, CNTNAP3B, CNTNAP3C, COG1, COL17A1, COL1A1, COL4A3, COL5A1, COL9A3, COMMD9, COPRS, COPS4, COTL1, CPE, CPEB2, CPEB3, CPEB4, CPM, CPNE7, CRABP2, CRAT, CREB3, CRISPLD2, CS, CSF1, CSPG4, CSRNP1, CTHRC1, CTNNBIP1, CTSA, CTSH, CTXN1, CUL5, CXCL8, CXXC1, CYBA, CYGB, CYLD, CYP24A1, CYP46A1, CYP4F11, CYP4F2, CYP4F3, CYRIA, CYS1, CZIB, D2HGDH, DAAM1, DACT3, DAPK3, DCAF5, DCBLD2, DCDC1, DCDC2B, DCLK1, DCTN3, DCTN4, DCXR, DDB2, DDX49, DDX59, DDX60L, DECR1, DENND2B, DENND3, DEPDC1, DEPP1, DEPTOR, DGCR2, DGKE, DHRSX, DHTKD1, DHX34, DHX57, DLG4, DMKN, DMTN, DMWD, DNAH1, DNAH3, DNAL1, DNPEP, DOCK3, DOT1L, DPCD, DPF1, DPF3, DPH3, DPYSL2, DQX1, DRAP1, DRAXIN, DRC10, DRC8, DRC9, DSC2, DSC3, DST, DTD2, DTX3L, DTX4, DUSP18, DUSP23, DUSP6, DUSP8, DZANK1, DZIP3, EBI3, ECHDC2, ECI2, EDA, EDEM3, EDNRA, EFHD2, EFNA3, EFNB2, EGR2, EGR3, EHD1, EHF, EID3, EIF1B, EIF3C, EIF3CL, EIF3D, EIF4A2, EIF4E3, ELAPOR1, ELF2, ELF3, ELK1, ELL, ELMO2, ELOVL1, ELP1, EMB, EMILIN3, EMP1, EMSY, EMX1, ENO2, EPB41L2, EPHX2, EPN1, EPN2, EPN3, ERFE, ERO1A, ERV3-1, ESRP2, ESYT1, ETFDH, ETNK2, EVI5L, EXOSC6, F2R, F2RL1, F5, F8, FA2H, FAAP100, FABP6, FADS2, FAF2, FAM117A, FAM13C, FAM149A, FAM169A, FAM174A, FAM219A, FAM227A, FAM228B, FAM3A, FAM86B1, FAM89B, FANK1, FARP2, FAT2, FAT4, FBLIM1, FBXO3, FBXO30, FBXO33, FCGBP, FCHO1, FCSK, FERMT1, FGF19, FGF2, FGFRL1, FH, FHIP1B, FHL1, FHOD1, FIBCD1, FKBP10, FLII, FN3KRP, FNIP2, FNTB, FOSB, FOXJ2, FPGT, FRK, FRMPD2, FSCN1, FTL, FXYD3, FZD6, G6PD, GAA, GABRD, GADD45A, GALNT5, GALNT9, GASK1B, GBA1, GCAT, GCDH, GCLM, GDAP1, GEM, GEN1, GET1, GFOD1, GFOD2, GGT5, GGT6, GIT2, GJB2, GLB1L2, GLCCI1, GLDN, GLI1, GLIS3, GNA11, GNG4, GOLGA7, GOLGA8A, GOLM2, GPC1, GPR137, GPR155, GPR173, GPR63, GPRIN1, GPS1, GPT, GPT2, GREB1, GRHL3, GRIN2B, GRIN2D, GRIP2, GRK4, GRK6, GSDME, GSE1, GSKIP, GSTO2, GTF2IRD2, GTF2IRD2B, GTF3C3, GTF3C6, GTPBP2, GUCD1, GUK1, GYS1, H1-0, H2AJ, H2AX, H2BC11, H2BC15, H3C6, HADHB, HAPSTR1, HAT1, HCFC2, HECA, HECTD3, HERC1, HES4, HES6, HEXD, HHAT, HHEX, HK2, HLA-DMA, HMG20B, HMGB1, HMGB3, HMOX2, HOMER2, HOXB3, HOXB4, HOXB8, HOXC13, HOXC4, HPCAL4, HR, HSD11B1L, HSDL1, HSP90AA1, HSPA5, HTRA2, HYAL1, HYCC2, HYOU1, IDH1, IFNGR2, IFT122, IFT22, IFT27, IFT43, IFT52, IFT57, IFT70A, IFT88, IGDCC4, IGFBP3, IGSF8, IKBKB, IL12A, IL17RB, IL17RE, IL27RA, ILDR2, IMPA2, IMPDH1, INAVA, INCENP, INPP5D, INPP5K, INTS13, INTS6, IPMK, IPO13, IQCE, IQUB, IRF5, ISCA2, ISOC2, ITPKA, ITPR2, ITPRIPL2, ITSN1, JAZF1, JMJD6, JPH1, JPT1, KATNB1, KAZN, KBTBD8, KCNB1, KCNC4, KCNH2, KCNIP3, KCNJ12, KCNJ9, KCNK5, KCTD10, KDELR3, KDM1B, KDM3A, KIAA0586, KIF1C, KIF3B, KIF5A, KIFC2, KIFC3, KLF11, KLF13, KLF15, KLF16, KLF7, KLHDC10, KLHL15, KLHL30, KLHL35, KLRC2, KLRC4, KNTC1, KREMEN1, KREMEN2, KRT15, L3MBTL1, L3MBTL2, LACTB, LAMA3, LAMB1, LAMC2, LAMC3, LAMP3, LASP1NB, LBR, LCE1B, LCE1C, LCE1F, LCLAT1, LCN15, LCN2, LDLRAD1, LEMD1, LENG8, LGALS1, LGALS7, LGALS7B, LGALS9, LIAT1, LIF, LIMK1, LIMK2, LIN52, LINGO1, LIPG, LITAF, LMBRD2, LMF2, LMLN, LMNB1, LOC122539214, LOC400499, LONRF1, LONRF2, LPAR1, LPAR3, LPCAT3, LRAT, LRATD2, LRP1B, LRP3, LRRC3, LRRC37A3, LRRN2, LSM14A, LSM14B, LSS, LUC7L3, LYNX1, LYST, MACROH2A2, MAFK, MAGEE1, MAGI3, MAML1, MAML2, MAMLD1, MANF, MAP1LC3B, MAP1LC3B2, MAP2K3, MAP3K1, MAP3K12, MAP3K3, MAPK13, MAPK7, MAPK8IP1, MAPKAPK2, MAPT, MAST1, MAST3, MAST4, MAX, MB21D2, MBD1, MBNL3, MCAM, MCOLN3, MCRIP1, MDFI, MDM2, MED20, MELTF, MEST, METTL9, MEX3A, MFGE8, MGAT4A, MGAT5B, MGST2, MIA3, MICALL1, MICU1, MID1IP1, MIDN, MIEF2, MIPOL1, MLYCD, MMP15, MNT, MOCS2, MOK, MON1B, MORN2, MOSMO, MOSPD2, MPC1, MPC2, MPP7, MPST, MRC2, MRFAP1L2, MRPL18, MS4A15, MSH4, MSRB1, MT1E, MT1X, MTNAP1, MTRFR, MUC2, MYADM, MYCBP, MYEOV, MYH15, MYL9, MYO15B, MYOF, MYRF, N4BP2, NAAA, NACC2, NAGK, NAGPA, NBEA, NBN, NCEH1, NCKAP5L, NECAP1, NECTIN4, NEK3, NEK7, NEO1, NET1, NETO2, NEXN, NFIB, NFKB1, NFKBIA, NGFR, NIBAN2, NKAIN1, NKX1-2, NLRP1, NLRX1, NME5, NME7, NOL3, NOP9, NOTUM, NPHP1, NPHP4, NPIPB12, NPNT, NPR2, NPTXR, NR2C2AP, NRP2, NSMAF, NSMF, NT5M, NUAK1, NUCKS1, NUDT15, NUDT16, NUDT8, NUP210, NUPR1, NYAP1, OBSCN, ODF2, OGDHL, OGG1, OGT, OLFM2, OR51B4, ORAI1, ORMDL3, OS9, OSBPL6, OSCP1, OSGIN1, OTX1, OXSR1, P2RX4, P2RY2, P3H1, P3H2, PACSIN3, PADI3, PAN2, PANK1, PAPSS2, PAQR6, PAQR7, PARP16, PARP3, PARP9, PARS2, PARVA, PATZ1, PAX8, PBXIP1, PCDH7, PCED1A, PCSK4, PCSK9, PCTP, PCYT2, PDE9A, PDK1, PDPK1, PDPR, PELI1, PEPD, PGAP2, PGAP4, PGAP6, PGBD2, PGF, PGM2L1, PGPEP1, PHC1, PHETA1, PHF1, PHF11, PHLDB2, PHLPP2, PHYKPL, PI4KA, PIERCE1, PIGA, PIGN, PIGS, PIK3CD, PIN1, PINK1, PIP4K2A, PIP4K2C, PITHD1, PKD1, PKP2, PLA2G4D, PLAT, PLAU, PLAUR, PLB1, PLCB1, PLCH1, PLCL2, PLEC, PLEKHA3, PLEKHA4, PLEKHG6, PLEKHH3, PLK2, PLLP, PLPPR2, PMEPA1, PMM1, PNISR, PNKD, PNPLA2, PNPLA8, POC1B, POC5, POLE3, POLR1E, POLR3F, POMT2, POPDC1, PORCN, PPFIA3, PPM1B, PPM1G, PPM1K, PPP1CB, PPP1R12B, PPP1R16A, PPP1R7, PPP2R5B, PPP2R5C, PRADC1, PRDM1, PRELID1, PRF1, PRKACB, PRKAG3, PRKCQ, PRODH, PROM1, PROM2, PROSER3, PRR5, PRR7, PRRG4, PRSS22, PRSS8, PRX, PSD4, PSENEN, PSKH1, PSMG3, PTAFR, PTCH1, PTCHD4, PTGS2, PTK7, PTPRE, PTPRG, PTTG1IP, PWWP3B, PXK, PYCR3, QSOX1, QTGAL, R3HDM1, R3HDM2, R3HDM4, RAB11FIP4, RAB11FIP5, RAB27B, RAB36, RAB3A, RAB5B, RAB8B, RABAC1, RABEPK, RABGGTB, RACGAP1, RALGAPA2, RALGPS2, RALY, RARG, RASGEF1A, RASGRF1, RASSF7, RBM19, RBM42, RCAN1, RCN1, RDH11, REEP2, REEP6, RELL1, RETREG2, RFLNB, RHOF, RHOU, RIMKLA, RIMOC1, RIN3, RINL, RMDN3, RNASE1, RNF130, RNF25, RNF26, RNF38, ROGDI, RPE65, RPGRIP1L, RPS6KA2, RPS9, RPUSD1, RRAGC, RRAS, RSPRY1, RTL9, RTN4RL2, RUNDC1, RUSC1, RWDD1, S100A13, S100A2, S100A4, S100A5, S1PR2, SACK1B, SAMD4A, SAP130, SAP30, SAT1, SATB1, SAXO4, SAXO6, SCAMP5, SCARB2, SCD5, SCML1, SCNN1A, SCNN1D, SCYL1, SDHAF4, SEC14L1, SEC31B, SEC61A2, SEMA3A, SEMA3B, SEMA3C, SEMA4G, SEMA6A, SENP2, SEPTIN3, SEPTIN4, SERPINA1, SERPINB5, SERPINB8, SERPINH1, SERTAD3, SEZ6L2, SF3B5, SFXN3, SGCB, SGPL1, SGSM1, SH2B2, SH2D2A, SH3BGRL2, SH3PXD2A, SH3PXD2B, SH3RF1, SH3TC1, SHC3, SHLD1, SHOX2, SIKE1, SIN3A, SIPA1, SIRPA, SIRT7, SKA2, SLAMF7, SLC10A3, SLC12A9, SLC16A6, SLC16A7, SLC20A1, SLC22A5, SLC25A22, SLC25A23, SLC25A28, SLC26A6, SLC29A4, SLC2A3, SLC2A4, SLC2A4RG, SLC2A9, SLC30A7, SLC36A1, SLC36A4, SLC38A12, SLC38A5, SLC44A2, SLC4A7, SLC5A1, SLC5A3, SLC66A1, SLC6A9, SLC7A11, SLC9A2, SLC9A5, SLC9A6, SMAGP, SMAP2, SMARCA2, SMIM10L2B, SMIM13, SMOX, SMPD1, SMTN, SMTNL2, SNAPC2, SNCA, SNCG, SNPH, SNTA1, SNTB1, SNX10, SNX12, SNX30, SORCS2, SORL1, SOX12, SPA17, SPAST, SPATA2, SPATA2L, SPCS3, SPEF2, SPICE1, SPIRE1, SPTAN1, SPTSSB, SREK1, SRF, SRGAP2, SRGAP3, SRPK3, SRRM2, SRSF5, SSH2, ST3GAL1, ST3GAL5, ST6GAL1, ST6GALNAC2, STC2, STEAP2, STING1, STK33, STK38L, STK40, STMN1, STON2, STX4, SULF2, SVIP, SYK, SYNJ1, SYNPO, SYT7, SYT8, SYTL1, SYTL2, SYVN1, TAB3, TAF13, TAOK3, TARBP1, TAX1BP1, TBC1D10A, TBC1D2, TBC1D24, TBC1D2B, TBC1D32, TBCCD1, TBCD, TCTN1, TCTN2, TERF1, TESK1, TFEB, TGFB1, TGM2, THAP4, THSD4, TIAM1, TINCR, TIPARP, TK2, TKT, TLNRD1, TLR3, TMA16, TMCC3, TMEM117, TMEM120A, TMEM126A, TMEM129, TMEM132B, TMEM144, TMEM185B, TMEM198, TMEM59L, TMEM68, TMEM98, TMPRSS4, TMSB4X, TMUB1, TNFAIP2, TNFAIP3, TNFRSF18, TNFSF4, TNPO2, TNRC6B, TNS3, TOM1, TOR1A, TOR3A, TOX4, TP53, TP53I3, TP53INP2, TPGS2, TPI1, TPMT, TPP1, TPPP, TPRG1L, TPRN, TRADD, TRAF5, TRAPPC1, TRAPPC2L, TRAPPC4, TRERF1, TRIAP1, TRIM22, TRIM24, TRIM29, TRIM36, TRIM37, TRIM4, TRIM56, TRIM62, TRIM65, TRIM66, TRIM73, TRIML2, TRIO, TSEN54, TSPAN1, TSPAN17, TSPYL4, TTC27, TTC39B, TTF2, TTLL3, TTLL5, TUBB2A, TUBB4B, TUBG1, TXNDC15, TXNL4B, TXNRD1, TYMS, TYW1, UBE2A, UBE2C, UBE2T, UBN2, UBXN11, UBXN8, ULK4, UNC119, UQCC1, UROD, USP20, USP37, USP38, USP54, UTP14A, UVRAG, VAC14, VANGL2, VAT1, VDR, VIPAS39, VPS29, WARS1, WASHC2A, WASHC2C, WASHC3, WDR19, WDR25, WDR91, WFS1, WNT8B, WTIP, WWC1, XK, XKR8, YWHAB, YWHAG, ZBED2, ZC2HC1A, ZCCHC2, ZCCHC24, ZDHHC12, ZDHHC14, ZER1, ZFC3H1, ZFP36L1, ZFYVE26, ZHX1, ZHX3, ZMAT1, ZMAT3, ZMIZ2, ZMYND11, ZNF280D, ZNF304, ZNF33A, ZNF33B, ZNF362, ZNF423, ZNF443, ZNF469, ZNF480, ZNF512B, ZNF532, ZNF618, ZNF620, ZNF703, ZNF814, ZNRD2, ZSWIM8, ZZEF1
